Paper: PMC5652665
Source: Rummagene, which extracts columns of genes from supplementary tables. Genes are given as human symbols even where the study used another organism, and not in the table's order.

Column: oncotarget-08-75822-s004.xlsx-S3_Intratech_inter-miseq-Table_S3_Precision_repeatability_and_inter-MiSeq_reproducibility; oncotarget-08-75822-s006.xlsx-S5_DS_-_VAF-Table_S5_Down-sampling_VAF; oncotarget-08-75822-s007.xlsx-S6_DS_-_RD-Table_S6_Down-sampling_read_depth; oncotarget-08-75822-s005.xlsx-S4_Intertech-Table_S4_Precision_inter-technician_reproducibility
Caption: time, and the resulting libraries were sequenced on two MiSeq instruments (Table 1 and **Supplementary Table 3**)
Genes (13): PTEN, APC, EGFR, FBXW7, CTNNB1, TP53, FGFR2, PIK3CA, PDGFRA, KRAS, KIT, MET, MSH6

Column: oncotarget-08-75822.nxml--Gene
Caption: cancer types were TP53 (33% of tumors) and KRAS (9% of tumors). Forty-three patients (**2**)  Patients with potential targeted therapy availableBRAFEGFRFBXW7KITKRASMAP2K1METMSH6NRASPIKC3APTENSTK11
Genes (11): PTEN, STK11, MSH6, KRAS, NRAS, MET, KIT, FBXW7, BRAF, EGFR, MAP2K1

Column: oncotarget-08-75822-s002.xlsx-S1_TST_regions-Table_S1_Regions_covered_by_Illumina_TruSight_Tumor_26
Caption: analytically validate Illumina's TST assay, which amplifies 85 hot spot regions within 26 genes (**Supplementary Table 1**)
Genes (26): EGFR, MAP2K1, ALK, PTEN, FBXW7, SMAD4, GNAS, CTNNB1, KIT, TP53, BRAF, AKT1, PDGFRA, GNAQ, MSH6, PIK3CA, NRAS, SRC, FGFR2, FOXL2, MET, STK11, KRAS, ERBB2, APC, CDH1

Column: oncotarget-08-75822-s003.xlsx-S2_Validation_VAFs-Table_S2_VAFs_detected_by_TST_in_parent_cell_lines_and_tumors_used_for_mixes
Caption: cell lines, frozen tumors, and FFPE tumors used for mix generation are listed in **Supplementary Table 2**
Genes (14): EGFR, BRAF, MET, APC, PDGFRA, MSH6, PTEN, TP53, KRAS, CTNNB1, PIK3CA, KIT, FGFR2, FBXW7

Column: oncotarget-08-75822-s008.xlsx-S7_167_patients-Unnamed_3
Caption: to pass all quality control metrics, resulting in 167 patients (96%) with reportable results (**Supplementary Table 7**)
Genes (18): KIT, PTEN, GNAS, CDH1, TP53, SMAD4, NRAS, CTNNB1, MAP2K1, EGFR, STK11, BRAF, MET, MSH6, APC, FBXW7, KRAS, PIK3CA
